Paper: PMC11285692
Source: Rummagene, which extracts columns of genes from supplementary tables. Genes are given as human symbols even where the study used another organism, and not in the table's order.

Column: Table1.docx-0-Gene_Symbol
Genes (9): MCM9, MCM2, MCM6, MCM10, MCM7, MCM5, MCM8, MCM4, MCM3
